Source: Rummagene, which extracts columns of genes from supplementary tables. Genes are given as human symbols even where the study used another organism, and not in the table's order.

Genes (15): CPEB1 DAZAP2 DDX3X DHX36 DYRK3 EIF2AK2 FASTK FMR1 G3BP1 MEX3B PARP1 PQBP1 SAMD4A TIA1 TIAL1
Column: fncel-09-00045.nxml--Protein
Caption: the majority of established SG-nucleating proteins have a significantly high predicted amyloidogenic propensity (Table **2**)  Amyloidogenic propensity of SG nucleating proteins (adapted from Kedersha et al., 2013) calculated by the PASTA algorithm, which evaluates the stability of putative cross-beta pairings between different amino acid stretches (Walsh et al., 2014)Ago2Ataxin2Caprin1CPEBDDX3DYRK3FASTKFMR1G3BP1MEX3BPARP1PKRPQBP1DAZAP2PumilioDHX36RoquinSMAUGSMNTIA1TIARTTP

Paper: PMC4332346
